Source: Rummagene, which extracts columns of genes from supplementary tables. Genes are given as human symbols even where the study used another organism, and not in the table's order.

Genes (199): ADAMTS9 ADAMTSL3 ADGRA1 ADRA1D AEBP1 ALX4 ANOS1 AOC2 AOC3 APOD AQP11 AQP9 ASPN ASTN1 AURKA AVIL B4GALNT3 BMX C10orf120 C2CD4B CALY CAMTA1 CCN5 CCNB1 CD1B CD248 CDH13 CDH19 CENPE CFAP20DC CFAP43 CFAP74 CFI CH25H CHRM3 CHRNG CLDN11 CNIH2 CRY1 CYP39A1 DEPTOR DKK3 DLGAP5 DLX5 DNAAF19 DPEP1 DUSP4 DUSP5 DYSF ECM2 EFHD1 ERICH2 ESF1 EVA1C FAM43B FBLN1 FBLN2 FBXL16 FBXO2 FERD3L FGF21 FGF7 FIGN FOXD4L5 FRMPD3 GCG GPNMB GPR153 GRAMD2A GRIA1 GRIA4 GRM7 GSAP HAAO HAS1 HDAC9 HEATR4 HHIP HLA-DQB1 HOXB2 HOXC11 HRG HTRA3 ID4 IGFBP1 IL13RA2 IL6 INMT IPPK ITGA7 ITIH6 ITPRIP KCNG2 KCNV1 KCTD12 KIF2C KIR2DS2 KLHL27 KLHL32 KRTAP20-3 KRTAP29-1 LAMA1 LAMA4 LIPN LRRC17 LTC4S MAMDC2 MDFIC MDK MECOM MMP1 MRPS27 MYADML2 MYBPC1 MYEF2 MYOCD NAV2 NDC80 NEK7 NLGN1 NRG3 NXF2 OLFM1 OMD OPALIN OR10A2 OR10AG1 OR2T34 OR52E8 OR52H1 OR6B1 OR9G4 OTC OTOP1 OTOP3 PAGE2B PALM PARM1 PAX6 PCDHB2 PER2 PER3 PFN3 PLA2G3 PLAU PLPP3 PLTP PMAIP1 PODNL1 PRKCH PRR11 PRTFDC1 PRTG PTTG1 PXYLP1 RARB RBM44 RGCC ROR2 RRM2 RSPH1 RXFP2 SACK1F SH2D4B SHC4 SHISA9 SLC10A1 SLC28A1 SLC3A1 SLIT3 SMAGP SMOC2 SPAG6 SPATA31F1 SPP1 STEAP1 STK32A TAS2R7 TDRD6 TENM2 TFF2 THRB THSD7A TNFAIP6 TNFRSF1B TNNI1 TOX TRAF5 TRIM49D1 UGT2B11 UGT2B15 USP46 WNT6 WSCD2 XPNPEP3 ZBTB32 ZDHHC11 ZNF311 ZNF620
Column: 41598_2017_17875_MOESM3_ESM.xlsx-excel_S1_Significant_Correlati-Target_GeneSymbol
Caption: KBD was revealed by a CNC network, which indicated potential internal adjustment mechanisms (Figure **S1**)  Dataset 1

Genes (25): APBB1IP ASPN C1QTNF8 COL4A5 CSF2RB EMB FBLN1 GPRC5A HLF HTRA3 IGFBP1 IL13RA2 IL6 MECOM NKAIN2 OGN PARM1 PEAR1 PI16 RGS5 SCIN SPP1 TBX20 TBX5 TOX
Column: 41598_2017_Article_17875.nxml--Gene-Symbol
Caption: The array analysis identified **2**  The differentially expressed mRNAs in KBD chondrocytesTBX5NKAIN2ASPNPARM1HLFC1QTNF8OGNSCINCSF2RBTBX20FBLN1LOC100506737PEAR1IL6TOXGPRC5AIGFBP1APBB1IPMECOMCOL4A5EMBPI16IL13RA2HTRA3SPP1RGS5

Paper: PMC5730583
